Source: Rummagene, which extracts columns of genes from supplementary tables. Genes are given as human symbols even where the study used another organism, and not in the table's order.

Genes (13): RPS21 RPS13 PSMD1 RPS23 RPS18 RPS25 RPS17 RPS20 RPS5 RPS19 RPS16 RPS24 RPS15
Column: molecules-25-00676.nxml--No
Caption: Moringa oleifera leaves (S1–S25) collected from different locations in Yunnan province. As shown in **Table 4**  Representative samples of Moringa oleifera investigated in this studyS1S2S3S4S5S6S7S8S9S10S11S12S13S14S15S16S17S18S19S20S21S22S23S24S25

Paper: PMC7037984
